Paper: PMC6416828
Source: Rummagene, which extracts columns of genes from supplementary tables. Genes are given as human symbols even where the study used another organism, and not in the table's order.

Column: 12920_2019_482_MOESM1_ESM.xlsx-769_genes-gene
Caption: upon anlotinib treatment. Thus, we firstly performed transcriptome profiling analysis by RNA-seq both in NCI-H**1**  This file includes the mRNA levels of anlotinib-responsive 769 genes in NCI-H1975 cells, anlotinib resistant NCI-H1975 cells, and their anlotinib-treated cells. (XLSX 55 kb)
Genes (625): ABHD14A-ACY1, ABHD3, ACAT2, ACBD4, ACP3, ACSM3, ACTG2, ACTL8, ADAMTS15, ADCK1, ADCK5, ADGRB2, ADM, ADORA1, ADORA2A, AFAP1L2, AGT, AHRR, AIRIM, AJUBA, AKAP12, AKAP7, AKR1C3, ALOXE3, AMIGO2, ANGPTL4, ANKRD1, ANKRD33, ANKRD37, ANPEP, ANTKMT, AOAH, APBB3, APCDD1L, APLN, APLP1, APOBEC3D, APOL3, AQP1, AQP11, AQP3, AREG, ARFRP1, ARHGAP33, ARHGEF40, ARL9, ASPHD2, ASRGL1, ATG9B, ATOSB, ATP2A3, ATP8B3, AUNIP, AURKC, BCL3, BCLAF3, BDKRB1, BEGAIN, BFSP1, BHLHE40, BIRC3, BMF, BMP2, BMP4, BNIP3, BTC, C10orf90, C11orf52, C12orf75, C16orf86, C1QBP, C1QL1, C1QL4, C1QTNF1, C1QTNF6, C1R, C1RL, C1S, C1orf159, C20orf144, C5, C9orf72, CA11, CADM4, CALHM2, CAMK2N2, CARF, CAV1, CCDC15, CCDC159, CCDC190, CCDC24, CCDC3, CCDC61, CCDC78, CCL2, CCL28, CCNO, CCRL2, CCT6B, CD276, CD55, CD70, CDAN1, CDC7, CDCP1, CDH1, CDKN1A, CEP126, CEP15, CFAP119, CFAP126, CFAP45, CGB8, CHN1, CIART, CIITA, CITED2, CLDN1, CLDN11, CLDN12, CLDN4, CLEC11A, CLIC3, CLYBL, COL16A1, COL1A1, COL7A1, COPG2, COQ8B, CPEB2, CRB3, CREB3L3, CRIP2, CRY2, CSAD, CSGALNACT1, CSRP3, CSTB, CT83, CX3CL1, CXCL1, CXCL2, CXCL3, CXCL8, CXorf38, CYB5A, CYP24A1, CYP51A1, CYSRT1, DBP, DDR2, DEFB1, DEPP1, DHCR7, DHODH, DHRS2, DHX58, DIO2, DIPK2A, DISP1, DNAH11, DNASE1L2, DOP1A, DRC3, DUSP1, DUSP5, EBI3, EDN2, EFCAB11, EFHC1, EGR1, EID2B, ELAC1, EMC9, ENHO, ENO2, ENTPD3, ENTPD7, EOLA1, EOLA2, EREG, ERVV-2, FABP6, FADS2, FAM114A1, FAM161B, FAM86B2, FAM9B, FBXO43, FCMR, FDFT1, FDXACB1, FGD3, FHL2, FIRRM, FLT3LG, FLVCR2, FMNL1, FN3K, FNIP2, FPR1, FSTL3, GAB2, GALNT12, GARNL3, GBE1, GBP2, GDF15, GEM, GFAP, GFPT1, GGACT, GIN1, GLIPR1, GLP2R, GLRX, GLYCTK, GNAO1, GPC2, GPR3, GPR87, GPRC5B, GRAMD1B, GSDMD, GSTO1, H1-0, H2AC13, H2BC11, H2BC12, H2BC15, H3C10, H3C8, H4C14, H4C5, HAGHL, HAS2, HAS3, HCFC1R1, HEMK2, HES7, HEYL, HFE, HGH1, HIF1A, HK2, HMGCR, HMGCS1, HMOX1, HOXA10, HOXC10, HOXC4, HOXC8, HOXC9, HOXD4, HPSE, HRK, HS3ST3B1, HSD17B8, HSPA1A, HSPA1B, HSPA8, HSPB8, ICOSLG, IDI1, IGFBP3, IGFBP4, IGFLR1, IGFN1, IL11, IL20RB, IL24, IL6, IL6R, INHA, INHBE, INSIG1, IQCC, IRAK1BP1, IRF1, IRF6, IRF7, IRS2, ITGB3, ITPR1, JMJD6, JMJD7-PLA2G4B, JPH2, JSRP1, JUND, KCNG3, KCNS3, KDM4D, KIF20A, KIF25, KLHDC7B, KLHDC9, KLHL4, KRT16, KRT17, KRT86, KRTCAP3, LCP1, LDLR, LFNG, LIPT1, LOX, LOXL4, LPCAT1, LRRC23, LRRC8E, LRRCC1, LSP1, LSS, LY6K, LY96, LYPD1, LYRM9, MAFF, MAFK, MAP10, MAP1LC3C, MAPK15, MATN2, MB, MCAM, MCTP1, MDP1, MEIS3, MERTK, METAP1D, METRNL, METTL27, MFAP2, MFNG, MGLL, MIA3, MMP28, MND1, MR1, MRM1, MSANTD3-TMEFF1, MSH5, MSMO1, MT1F, MT1M, MT1X, MT2A, MTRES1, MVD, MXD1, MYH15, MYO6, MYZAP, NAT16, NBPF15, NCOA7, NDRG1, NDRG2, NFE2, NHLRC1, NIPAL1, NMB, NPC1, NPR1, NR1H3, NR4A1, NREP, NRG1, NRIP3, NT5E, NTF4, NUAK2, OLFML3, OMA1, ORAI3, OSR1, P2RX6, P2RY6, P4HA1, PAG1, PANX2, PARPBP, PBDC1, PCDHB10, PCDHGA9, PCED1B, PCYT2, PDGFA, PDK2, PER2, PER3, PEX39, PFKFB3, PFKFB4, PHF19, PHLDA2, PHLDA3, PIERCE1, PIF1, PIGV, PIM1, PIR, PKIB, PKN3, PLAAT4, PLAUR, PLCD1, PLEKHG4, PLEKHM1, PLEKHO1, PLIN2, PLK2, PLLP, POLL, PPARD, PPCDC, PPIL6, PPP1R14C, PPP1R3B, PPP2R5B, PRICKLE1, PRICKLE2, PRKAG2, PROM2, PRR19, PRR22, PRRG4, PRSS22, PRSS8, PSG4, PTGS2, PTHLH, PTX3, PXK, PYROXD2, RBM14, RDH11, RDH5, RDM1, RENBP, RGS16, RGS2, RHBDL2, RHOF, RHOU, RNF208, RNF39, RRAD, RTN4R, RUMY2, RUNX2, S100A14, S100A3, S1PR4, SAA1, SAMD15, SAMD9L, SAT1, SC5D, SCD, SCG2, SCGB2B2, SCNN1A, SDCBP2, SEMA3B, SENP8, SERPINA5, SERPINB3, SERPINB4, SERTAD4, SHC3, SHOC1, SIK1, SKIL, SLC17A5, SLC19A2, SLC24A1, SLC26A11, SLC2A1, SLC2A3, SLC33A2, SLC35G2, SLC37A4, SLC43A2, SLC45A3, SLC49A3, SLC5A4, SLC7A7, SLC9A9, SLCO4A1, SMAD6, SMIM10, SMIM45, SMN2, SMTN, SNCG, SPA17, SPAG4, SPATA24, SPATA2L, SPHK1, SPINT1, SPMIP4, SPP1, SPRING1, SPRTN, SPSB2, SQLE, SSC4D, STARD4, STARD5, STC1, STEEP1, STK32A, STK33, STOML1, STPG1, STRA6, STX3, STXBP1, SUSD4, SYCE2, SYCE3, TCAF2, TCEAL9, TCEANC, TCIM, TCP11L2, TEF, TERT, TEX261, TEX264, TGFBR1, THAP7, THBS1, THOC6, TLR5, TM4SF1, TM4SF19, TMBIM1, TMEM107, TMEM129, TMEM144, TMEM154, TMEM158, TMEM45A, TMEM8B, TMEM91, TMT1A, TNFAIP2, TNFRSF9, TNFSF9, TNS2, TP53, TP53BP2, TP53TG5, TPPP3, TRANK1, TREX1, TRIM46, TRIM61, TSACC, TSSK4, TSSK6, TUBA1A, TUBA1B, TUBA1C, TUBA4A, TUBB, TUBB2A, TUBB3, TUBB4B, UAP1L1, UBASH3B, UCN2, USP49, UST, VAMP4, VAV3, VDR, VILL, VLDLR, WDR5B, WFDC2, WHRN, WIPI1, WNT9A, XAF1, XAGE1A, XAGE1B, ZBTB12, ZBTB49, ZC2HC1C, ZC3H6, ZDHHC11, ZKSCAN7, ZMAT1, ZNF114, ZNF135, ZNF154, ZNF16, ZNF19, ZNF224, ZNF395, ZNF397, ZNF442, ZNF485, ZNF488, ZNF501, ZNF517, ZNF554, ZNF556, ZNF571, ZNF580, ZNF608, ZNF624, ZNF641, ZNF682, ZNF726, ZNF782, ZNF79, ZNF879, ZSCAN31, ZXDA

Column: 12920_2019_482_MOESM2_ESM.xlsx-127_genes-gene
Caption: Furthermore, this set of 357 genes was compared with cancer gene pool (http://www.bushmanlab.org/links/genelists), yielding 1**2**  This file includes the mRNA levels of anlotinib resistance-related 127 genes in NCI-H1975 cells, anlotinib resistant NCI-H1975 cells, and their anlotinib-treated cells. (XLSX 16 kb)
Genes (104): ADCK1, ADCK5, AMIGO2, ANPEP, AOAH, APBB3, BCL3, BIRC3, C11orf52, C1QBP, C1QTNF1, C1QTNF6, C1R, C1S, CA11, CADM4, CALHM2, CAMK2N2, CCDC78, CDAN1, CEP15, CLDN1, CLEC11A, COL16A1, COL7A1, CSAD, CT83, CX3CL1, CXCL2, CXorf38, DISP1, DOP1A, EBI3, EOLA1, EOLA2, FABP6, FDXACB1, FLT3LG, FMNL1, GARNL3, GGACT, GPRC5B, HIF1A, HOXA10, HOXC4, HOXC8, HOXC9, KIF25, KRT16, LRRC23, LYPD5, MDP1, MEIS3, METTL27, MFNG, MR1, MYZAP, NBPF15, NCOA7, NR1H3, OMA1, PBDC1, PCED1B, PDK2, PPIL6, PRR19, PTX3, RDM1, RHOU, RNF39, RPL21, RRAD, RUNX2, SLC24A1, SLC49A3, SMIM10, SPATA24, STEEP1, STOML1, THOC6, TLR5, TMEM129, TMEM8B, TMEM91, TNFRSF9, TP53, TRANK1, TRIM61, UCN2, USP49, VAMP4, WFDC2, XAF1, ZBTB12, ZC3H6, ZMAT1, ZNF135, ZNF154, ZNF397, ZNF501, ZNF608, ZNF641, ZNF79, ZXDA
